Paper: PMC9357191 (part 11 of 28)
Source: Rummagene, which extracts columns of genes from supplementary tables. Genes are given as human symbols even where the study used another organism, and not in the table's order.

Column: cir-22-0040_supplementary_tables_s1-s7_suppst1-7.xlsx-Supplementary_Table_S3-Unnamed_73
Caption: Click here for additional data file
Genes (512): CD1B, IL6, ZC3H12C, UHRF1, SLC6A11, DEK, PTPN3, GCNT1, ACE, STN1, EIF2B5, COPA, VAT1, OTULINL, RSU1, CCR5, LTAP1, TNFSF8, PPP3R1, RORA, CLCC1, GPD1L, CLCN1, SNAPC1, RGCC, TACC3, LAMTOR3, CACNB3, USP28, GMFB, MTFR1, HTRA4, GGA3, UQCRQ, ICE1, CENPK, ZNF195, TYW5, LRRC14B, STMN2, MTG2, KPNA2, CYP4F3, SCAI, ACP1, ANGPTL1, CTNNBIP1, DAB2, SGPL1, ADAM19, ADGRD1, YARS1, HSPD1, MICAL2, PLAAT3, RPLP1, CABLES2, FOXD2, MYO16, RAP1B, FAM76A, ITGA6, TTF2, ZNF414, CMBL, MRAS, SNAP47, TNNI3, RELB, VPS16, PRL, HVCN1, GTF2H5, FARSB, TRIM7, CDK14, PFKM, BAIAP2, MPHOSPH10, TIMM17A, LRRC75B, KLK8, MTHFD2, DHRS9, HOMER1, GPBP1L1, MND1, UBE2T, KNTC1, SCML1, RBP7, TMEM87B, HAGH, EPB41L2, EEIG1, KIAA0040, SNUPN, ALG14, HSDL2, EIF2AK4, GUCD1, MS4A6A, DENND11, ANKZF1, ACTN2, CSF1R, SERF2, SDC3, GRAP2, DHX40, TXK, BTF3, NOL10, TIMMDC1, IL18RAP, RNF103, SLC1A5, VCPIP1, GYS1, DGKA, ITGAX, KCNH5, BCL2, LPGAT1, FANCI, NBL1, DMXL2, CD93, FGF13, CST1, WDR18, MZB1, ENGASE, MGAT5, AGO4, CDC6, CIMIP5, PRDM5, PNO1, IL33R, BCL6, GADL1, TSSC4, PGAM1, BRWD1, SCAF11, DHRS3, CHEK1, HSD17B8, APBB3, RHOBTB3, LILRA6, AMELX, ISG20, TP53RK, IER3, MGAT4A, C1R, NAT9, P2RX7, IL1R2, GATM, NUDT15, CD40, ANKRD27, EDAR, MYB, MDN1, CHST12, STRAP, TRA2A, TSEN34, GNG2, SCAMP1, DSTN, DNAJC4, SAT2, CCL23, TTBK1, EXOC3L4, CDKN2B, LRRC19, ERCC4, IRAG2, FKBP2, YAF2, TRMT2A, SUSD3, GGA2, CNFN, TBC1D25, ATP6V1C1, LMNA, INPP5D, TPI1, IL7R, UBP1, HAUS4, FKBP7, NPC2, SOX18, EMX1, MED13L, WDR83OS, UBL3, LIM2, TRIP12, IDI1, ADIPOQ, PDCD1, ZDHHC15, ABCA1, H2BC5, IMPDH2, RPL26, TNS3, ARMCX4, HSFY2, FOSL2, ANKRD34A, APP, CD320, PTGIR, MRPL23, FZD10, MDM2, ANKRD26, HPSE, PGC, GPC1, TES, CA12, ERO1B, PTPRJ, PDCD7, SLC9A8, SLC36A2, DNAJA4, MDFIC, RNF220, ATM, RBL1, ANXA1, PHYHD1, DUSP2, UBE3D, FILIP1L, ENTPD1, CIMIP1, NUDT7, TSPAN32, AIMP2, VWCE, RTN3, ST3GAL1, GALNS, FBXW2, IRGM, SUSD1, SOD1, HSD17B7, IGFBP7, GALNT11, PA2G4, HNRNPA3, CD86, GARIN1A, SLC67A1, KIF23, COX7A1, SLC38A4, AASDHPPT, GDNF, NDN, CCNI, MAML3, PARP11, GDPD1, RHOBTB1, CFAP210, VSIR, PIGU, LIME1, BOP1, SUPT20H, CLEC7A, BAMBI, SOWAHB, SARAF, CCDC88B, IKBKB, CCL5, MRPL52, SEC13, INSL6, BUB1, TRAPPC6B, EPS15, ATOH1, ZNF346, CXCR3, NAA20, AURKA, LYN, NOA1, GEM, PLRG1, C1QC, CYP11B1, PDLIM2, NLRC5, GOLGA7, TAF1A, PPP4C, SNX13, SEMA6C, CAMKK1, TMEM82, UBL5, CEPT1, GOLM2, LMNB2, MAGEE1, WLS, APBA2, ACACB, PPP1R21, RPE, ADRB2, CDKL2, XPC, UBE2S, CD80, TWF2, EIF3C, COP1, XAF1, ATL2, ANAPC15, METTL15, RILPL2, CD47, TLR3, TSLIG1, PLBD1, KRT5, ARID3A, ZBTB44, SEMA4A, HEMGN, OSTF1, PDGFD, HLA-DRB1, PTPN13, C1S, SAA1, CD81, STAM2, ITGB1, USP2, STARD13, SH3PXD2B, MPZL3, EMSY, ATG7, TSPAN31, SGK1, EMID1, HMGCS1, GRIN3A, ADGRF5, MYL12A, GALK2, SULF2, RSRC1, SHARPIN, RPA2, KRT33A, HS1BP3, MYO9B, ZNF135, AKR1C3, AGK, CTR9, ABCG1, CNTRL, EVL, PRPS1, C19orf12, WNT10A, RPS23, GDAP2, MBD2, HES1, ACSS1, TMEM132A, TNFRSF1A, CD5, ZGRF1, COL2A1, SF3B3, RXFP2, ABHD8, ZNF235, PPM1A, GARIN2, JAK2, TTK, RAD51, BCL2L14, FCGRT, IDO1, SYNRG, CASP4, ARR3, RPL7A, TFEC, USP18, EIF1AD, AFF3, DHX29, RASSF5, SLC9A7, CCKBR, NADK, NUDC, HELLS, ISYNA1, PCID2, DUT, DHCR24, ZBTB20, TXNDC5, HCFC1, PLEKHB2, CBY3, SCARA3, CD68, MRPS15, SHCBP1, ITGA3, MMS22L, GUSB, LY6H, TRAFD1, S100A4, MECP2, PRM2, UBA3, HNRNPLL, IRS2, KLRC3, MARCKS, ENPP4, ULK2, ADAMTS2, SLC27A2, UBAP1, SKIL, PNLIPRP1, ATP1B1, DAG1, TIMM8A, RAB14, SLAMF1, IMPA1, SOCS5, IMPACT, CPM, S100A9, MMP9, FBXL18, UBN2, CLRN3, CTSA, HDDC2, CSMD1, EMB, SLC9A9, DCX, YIF1A, SFT2D2, LDLR, TBX2, CD69, CASP8, SLC6A19, GRINA, ZC3H12A, OPLAH, PRELID2, CRCP, NDUFS2, CS, RAPGEF2, KLRD1, MEGF10, RAMP3, PXMP2, TMEM98, TSPAN10, SPCS1, ZNF23, LYPD2, CACNA2D2, LAPTM5, SLC25A1, PLA2G15, BHLHE40, MYADM, METRNL, MPP2

Column: cir-22-0040_supplementary_tables_s1-s7_suppst1-7.xlsx-Supplementary_Table_S3-Unnamed_74
Caption: Click here for additional data file
Genes (506): TUT4, SMAD1, MTFR1, DUSP6, PTGIS, MINDY3, EBNA1BP2, GPRASP3, TXNIP, FAM167A, HCK, HIVEP2, RAB6B, PON2, LIMK2, MUC16, BCL6, SLC18B1, ADGRA3, FCGRT, RSRC2, PTPRS, PDK1, ACSBG1, SHROOM2, PTPN11, EDARADD, CDK13, ZNF277, GALNT4, TSPAN14, GSR, DRC8, PTCD2, ARL3, PXN, ECI2, CLDND1, GRB10, EI24, PPP2R2D, YIF1A, USP2, BUB1B, DEDD2, PRRT4, UBXN1, DPH2, DRC1, ATP6V1A, GRID2, TRIM61, SLC1A7, SRCAP, PITHD1, GAS7, CSGALNACT1, EIF2B4, PDX1, IFNG, ABT1, CD177, MYO5A, NPFF, EEF1B2, LTA, NARS1, MAFB, KRT80, CD27, CCNJL, MECOM, PTPRJ, HEBP1, PSMD14, CLCA1, CANT1, FBXW2, GCLC, SMIM15, PAPLN, TASL, NR5A2, PUS1, DPY19L4, NAT9, CYP4F3, RAD54L, CLEC7A, PARP3, SGO1, RAB13, PEAK1, RAB21, SKA3, COQ10A, LITAF, PEX5L, SMAD4, TRIM14, COL24A1, ARG1, CA2, TNF, VENTX, GMPS, KLK11, MCRIP1, HSD17B12, ATP8B3, SEC14L1, ANGPTL4, OSBPL3, GTPBP4, CTSD, RPS7, NSUN7, MAN2A1, KATNIP, EIF4G2, PXYLP1, NCF2, SAT1, MAGT1, SERPINB5, LRRC52, HK1, PPP3CA, KCNK13, PSMB2, DIAPH1, IFFO2, MSL2, RABGAP1L, KBTBD11, CHADL, MSRA, CRLF2, ZSCAN26, YPEL2, ANXA5, BRWD3, NOSTRIN, PACS1, CCL5, SQOR, CDH26, CDC42EP3, SLC30A2, RBX1, PPAT, GRAMD2B, DVL2, SUN2, TPSAB1, LARS2, TM9SF3, PDLIM2, EIF2AK4, CCNA2, SAMSN1, RPTOR, KIF20A, SLC16A6, TMEM60, GLUD1, GEMIN2, PELI1, F10, KCNIP3, GPR171, TTI2, OAS1, CCL23, CEP85, TSPAN6, GRWD1, MAPK8, TXNDC16, HK2, CHEK1, FAM171A1, MARCKSL1, GABBR1, ZIK1, PSD3, GBP2, PLAC8, INTU, ACVRL1, CEP290, CDK2, CD163, BCAS3, ESF1, PGAP6, ICE2, KLRG1, TIPE1, CXCR6, UST, COQ2, FLT3LG, ICAM2, CLK1, INHBA, IFT43, RAN, COXFA4, PPP4C, CYP11B1, IDH2, HS2ST1, CENPM, ZNF692, CDC25B, RPL14, STS, DIPK1C, RASL11B, ABHD11, DTX1, XPNPEP1, ETFB, CISH, EMP1, FCGR2B, RFXANK, LDLRAD3, DNAAF19, MAP2, PIBF1, ZNF337, PACC1, COG4, SNX10, TMEM80, ADRB3, APPL2, CEP44, DCTPP1, SERPINB11, CXCL12, TMEM87A, MPPE1, SRSF11, LAMTOR1, SUN1, DDIT3, TRAT1, BUD13, HOMER1, IMPA1, HSPB3, RHOF, HLA-G, DOP1A, SLC9A9, ACP3, SIT1, PSAT1, IPCEF1, CD226, SOCS3, ZNF524, ARHGEF1, AHNAK, THBD, CCPG1, KIF22, IFI35, SH3BP1, USP5, TALDO1, SOD2, CERCAM, INSIG2, PSPC1, PSMB3, TBC1D2B, COPB1, GJA1, NME3, DGAT2, SUMO2, AKAP3, POFUT2, KLF7, KDM5C, LSM12, PKP2, EXTL2, PSMG1, MRPL20, ADGRE1, CD19, CTSK, ICE1, ZNF777, RCN1, MME, MRAS, DLC1, ACTL7A, APPBP2, SLC15A1, ABCF1, IL12A, ATP6V0C, APBB2, ATAD5, ZNHIT1, MBP, CREBBP, CIITA, MRO, TMEM164, CRYZL1, RHOH, WDR55, CDK1, LYST, CLN3, HACD2, PRKD2, ABLIM1, POT1, WDR31, GIMAP4, BUB1, SUFU, GPR174, CNGA1, PDGFA, TYMS, TIMM22, NFXL1, WEE1, NUDT5, PMEL, RLN1, BMAL2, MAP3K5, CUX2, TMEM64, DNAJB9, TMED5, CACHD1, THY1, LYPD6B, MFSD6, PTPN1, ZZZ3, ACOT7, RNH1, MBD3L1, ACTN1, TMEM97, TYW3, TNFAIP3, AKR1C4, NFE2, PHF6, WDR82, TMEM9B, H2AC15, PECAM1, GPN1, MCCC2, BPNT2, ZSWIM2, PLAC8L1, EPHX2, CENPA, INSR, RNASEH2B, SQSTM1, ATP5F1D, ZP1, DYRK3, SLC5A9, PPP3R2, SLC24A5, GTSF1, CHID1, TRIM41, VDR, TMEM41B, GMFG, GPR34, FAIM, KIAA0753, QRSL1, FBXO15, TRABD, LIN7C, FCHSD2, FMNL3, HSH2D, BOLA3, CDKL2, RPL3, CENPO, DOCK10, ZNF865, KIT, SLC11A2, CLEC4F, SYNE2, ARHGDIB, POLR2E, AJAP1, TLN1, CFAP107, RASGRF2, SREK1IP1, TNFRSF9, ARL1, PAK1, TRABD2A, PRKAG2, GALNT7, ADGRL1, BRAP, CD93, C10orf88, SLC9A8, SYAP1, UBL5, DUSP16, TUBB2A, GAR1, IFT25, IRAK1, PPP1CC, NAAA, VNN2, TACC3, KLHDC1, SLTM, FPR2, PRDM2, NCBP1, PRKAR2B, HSP90B1, ESCO1, ABCA4, KIAA2013, TRAM2, TRA, ZDHHC14, RECQL5, TP53INP2, HSD17B11, GBP5, WNT11, CCT5, SP110, TRD, CDKN1B, BCL7C, AGO4, NATD1, IDI1, NDUFAF5, MYL10, CWC15, ADRB2, CARMIL1, FIGNL1, COLEC11, TOM1, APOL1, STAT6, LUC7L3, ULBP1, MYO3A, TMA16, MT1E, WDR43, RPL17, CASP3, MYO1F, ITGB1, TPTE, PLA2G7, NRG3, TOMM22, NOP16, ATRN, SMARCB1, TBX3, CTSS, OLFML2B, PFKL, ACOT9, ZNF229, ZNF653, SDR39U1, FBXO31, CXXC5, ADAMTSL5, PDXK, ARL2BP, RPP21, PSTPIP1

Column: cir-22-0040_supplementary_tables_s1-s7_suppst1-7.xlsx-Supplementary_Table_S3-Unnamed_75
Caption: Click here for additional data file
Genes (513): DTNBP1, KANSL3, PDXDC1, RANBP10, GALNT3, CNTD1, CBX3, IL4I1, GSTO1, NPY, CASP8AP2, B2M, CASKIN1, PIK3R5, LILRB1, CNTN4, CD8B, KCTD12, USP24, PRKCA, KCNA4, GTF2I, NCOA4, DIPK2A, STAT2, PREPL, DNAI1, PACSIN2, PDK1, LPGAT1, CSF3, CFAP20, ELP3, CCR7, CEP89, USP32, APOBEC2, CSNK1G1, UBALD2, PGLS, STYX, TET2, ATP10D, CCNF, PPP4R3B, BCAS4, LEPROTL1, LATS2, CABP2, NRP1, RAP1GDS1, MED21, SLC15A2, DEPDC1B, YBX3, CNN2, AKR1B1, NTRK3, NAE1, CIMIP2B, GEM, IFRD2, OXSM, KRTAP5-3, GPC5, FBLN1, FGGY, CWC22, USP34, AIDA, ACTL7B, DALRD3, TMEM163, MYC, CRTC3, SGK1, FYCO1, CHPT1, KLK8, ODF2L, KDELR2, MAP3K1, PIAS1, IFI27, ZFYVE19, MRPL58, ZIK1, KPNA6, TTYH2, ST18, BOLA3, MAP10, CKS2, POMT1, ENG, ISG20, NSL1, TCF7L1, ALDH3B1, CD7, SELENOH, IL1A, TSC22D3, CFAP91, FRMD5, ATPSCKMT, SIAE, STAP1, PAX3, COG6, FAM3C, EIF6, FBXO31, FADS3, NCAPH, FOXO3, EHD3, DOCK8, LAPTM5, LURAP1, SCAP, N4BP2L1, IFIT1, RPL10, IGF2, USP47, PRSS54, SPRY4, CD36, BRCA1, AKR1A1, NDRG2, CCNA2, ARMCX1, RGS17, POLR2L, PNISR, INPP5F, SLC37A2, CD81, NCAPG2, PACS1, HEMK2, PRSS12, EIF3I, TXNDC17, GALNT4, WSB1, IRF2BP2, MEPCE, SFPQ, IFITM3, SP100, C2orf68, ETV1, RHEBL1, PCGF5, SNX10, MRO, ATP8B4, SASH1, TTLL7, VENTX, KLRG1, PCSK1N, ABCF1, SFRP5, SELL, CDK13, ZC3H12C, DERA, CGAS, PTPRJ, DTX1, RAB3IL1, MAP3K11, ADAMTSL2, DHX30, F2R, QTMAN, ID3, WNK1, ITM2A, MX1, AGPAT5, RPS6KA5, MYBL1, SLC6A13, TAF11, LAMP5, RANBP3, EYA2, CDH7, GFOD1, TM6SF2, WNT2, MSMO1, LAPTM4B, TPSAB1, TBC1D8B, ENPP3, ORAI2, SETD4, ABLIM2, TBCE, ZMYM5, CD164L2, AUNIP, LCE1E, SQLE, ABCG1, ZW10, CD177, BTG3, CMA1, GALE, GCH1, NPRL2, PLAGL2, DYNC1I2, RFC1, HP, CLIC4, ELL2, PCDHB5, KCTD10, PLCXD2, SLC39A11, LIPA, CENPA, FAM204A, SMARCA5, EI24, UXT, PPP1R18, RFFL, DDX23, PIK3AP1, SLC16A14, GTPBP6, PDK4, EPSTI1, CCDC120, STX5, SORT1, XPO4, CERS4, NDFIP1, VPS37C, CASR, RPS3, DBF4, CD22, TLR7, PRR3, ARL6, MVB12A, PSMB4, UBXN4, TCF23, E2F2, IFT172, ENO3, ITGB3, LY6D, GLYR1, SPATA2, ANAPC4, AKAP9, CASP7, RTF2, CD70, RHOBTB1, TRIM37, FKBP4, TOMM40L, DAPK2, MAP4K2, HOXD13, ENPEP, RAB1B, OCIAD1, CD6, MAP3K4, UBE2D1, TMEM217, TRAFD1, DNAJB1, COMMD7, EAF2, CHCHD1, PDIA4, ADAM9, IL10RA, ADPRM, BTG1, SLC8A1, DTWD1, DNAJC17, NCCRP1, ATXN1, GINS2, GATA1, DCLK1, RNASEH2B, PFN1, CAB39, NR1D2, ODC1, MINDY2, MAF1, TRMU, MAP2K3, CIP2A, EVL, IFIH1, TEF, TFDP2, RNASEH2A, GRM2, IRF6, LTC4S, RCHY1, EIF3B, RMND5A, TECPR2, PPIC, NDEL1, CLCC1, SH3PXD2B, COG2, LRIF1, THUMPD2, GALNT2, G3BP2, NUDT19, LSM5, LSM11, NXPH1, GABARAPL1, TRIM56, GLI2, BEX3, SUCNR1, POLR3D, RPS4X, ARHGEF25, DHX33, RCN1, OAS1, IFIT3, NRF1, FAAH2, CSGALNACT2, DDX6, RHBDD1, NDRG4, SHMT2, HDAC5, MTX2, FUCA1, RNH1, TRAK2, CKB, WT1, EIF4A2, CXCR3, ZBTB18, ALG3, PER2, RHBDF2, UBLCP1, MEX3B, ING2, MRPL33, GUCA1A, DNAJC5, FRAT2, ESYT2, CUL4A, TCF4, BNC2, CIC, NEFH, UBXN11, SERPINI1, PTBP1, HDDC3, RPL22, ALKBH5, CIAO2B, NR4A3, APLF, ECI1, ARPC5, NVL, ELANE, TK1, USB1, RBM6, OSBPL7, MT1M, GPC6, TMEM40, KPTN, CDYL2, TIMP3, PSMD11, KLF3, OSM, ROM1, TST, LCK, TLR1, MCF2L, TREML2, FASLG, ANKRD26, MBNL3, PPTC7, SOCS3, CAPG, COQ6, LMX1A, DTYMK, EIF1AX, SLC15A3, USP5, DKK3, SLC25A11, SLC38A1, YPEL2, ALDH7A1, IGF1R, AIFM1, GPX7, PARP8, RNF213, ACVR1B, DDX51, ZNF808, HYAL2, SLC22A15, WARS2, KPNA2, SPP1, SLC26A6, CRISPLD2, LAG3, CAMLG, ST3GAL1, PTGDS, BLVRA, ENGASE, PTH1R, MT3, PLAUR, SNRNP25, AGFG1, LATS1, SAFB, PTPRE, MAD1L1, STOM, CLEC4A, RWDD4, FAXC, RPS15A, SLC17A5, S1PR1, CTSO, CEP126, GNG7, CCDC157, DNAJC16, SLAMF6, PLEKHF2, GABRD, SKP1, PGD, HIP1R, SPON1, CKS1B, POLR2B, DHRS3, HOOK1, GBF1, UBE2E2, DCXR, HK2, ITPR2, TRMT1, DARS1, CSRP2, TEX12, PCDHB11, DPP4, LPAR6, CLEC10A, TENT4B, USP13, ROPN1L, HGF, S100A10, TPX2, FLRT1, PPP1R14B, ATP10A, INSL5, IL15, FABP2, DPH2, ALG1

Column: cir-22-0040_supplementary_tables_s1-s7_suppst1-7.xlsx-Supplementary_Table_S3-Unnamed_76
Caption: Click here for additional data file
Genes (507): STING1, GOLGA7, USP39, NUP43, CRTAP, LAMP2, HECW1, SELE, GINM1, IGIP, ENKD1, NAGK, ERGIC1, CCDC47, PACSIN1, RCSD1, ACTA1, ATF5, TTYH3, MED30, CYB5R1, PPCDC, PDK1, FCHO2, P3H1, CNRIP1, VPS33B, PROM1, ABCA8, PASK, WHAMM, PRKD2, CS, USP12, ADCK1, PRG2, ITPRIP, ABCA1, SYNJ2, TRAF1, SLC16A10, FXYD2, IFNG, C8orf76, HIRIP3, HEXIM1, TMEM268, ARL6, DTWD1, PRSS33, PEAK1, PANX1, WDR62, DUSP19, CRIM1, COQ10A, TDRKH, IREB2, EIF2AK2, HSD11B1, CCDC90B, UBXN7, UBE2T, DPP10, FASTKD1, MX1, ARAP2, ASRGL1, STAT5A, METTL3, SRGN, SLIT2, STAG1, NDUFA5, KCTD12, TTLL3, TBPL1, TTC9, CDK9, DCAF5, TEX11, ABTB3, HOXD10, ATP5MG, SMC4, LONP2, LRRC23, NAA10, DXO, PDLIM1, CD151, TAF11, ARHGAP39, ANXA1, B3GNT5, ITPR2, BOD1L1, DHCR24, MAP4K4, HEY2, CUL2, MZB1, MOSMO, PLCB2, RNASEH2B, ADGRG3, KHDRBS2, CREBBP, CD276, PARD6B, KYNU, GALK1, GABRG3, KLF1, MAN2A1, SELPLG, BCL2A1, MYC, TMEM183A, TSPAN15, S100A6, PRKCE, MED6, ATP8B2, PCNP, PHACTR2, USP3, CHGA, EEF1D, TIMM10, MALT1, RPP30, MYO9B, AMACR, ACADM, ISG20L2, PELO, MDP1, RIPOR2, TAP2, PRMT8, DENND1B, MAST4, HNRNPH1, PHF14, MCOLN2, SPRYD7, GP1BB, DENND4B, PKP4, PIM2, MRPS22, TTC38, HNRNPLL, SPOUT1, OSGIN2, TBC1D10A, NOTCH1, TPR, P2RY2, AMPD3, PTGES2, POLR1D, LARP1, TMEM245, FIGN, GADD45GIP1, STX2, SLC16A2, WDR64, OAT, H2BC18, AFF3, AVP, SRPK1, NANOS1, TMTC2, KRTCAP2, F11R, BCL9, RAB33B, TMEM243, SBF2, CLEC2D, VPS26B, PDE4B, UNC119B, NACC2, PLAA, MS4A6A, NCAPH, ENY2, SLC45A1, ARL4A, CMTM6, SEMA4A, TRPS1, PSTPIP1, ORMDL1, CXCR5, IRF7, RALGAPA1, ELMOD1, TPCN1, DSCC1, MTNAP1, CEPT1, STUB1, SCN2B, PSMD14, IFIT5, SLC35H1, HMBS, CIDEB, EMID1, KCNJ11, RNF130, ZNF600, SNX10, HLA-A, JAK1, IQCC, AHNAK, IL6, ARID5A, PML, H2AX, BMF, DDX20, XRCC5, PDHB, ARL13B, COPS7A, KMT2C, CCL4, NEDD9, MOB1A, NFATC1, RCN2, FANCB, SPON2, PRKCH, SCN1B, ITGA4, S100A10, STX8, TYMS, LAMTOR4, IMMT, ELF5, ARHGAP17, SURF4, CMPK2, CASP4, CD247, TANC2, FRMD4B, NFKBIA, TRPM2, LILRB3, GINS1, GUCD1, BLMH, EPS8, C5orf47, TULP4, XCL1, RHOH, RANBP10, ANKFY1, PDK2, STAP1, FIGNL1, RACGAP1, ZNF426, JUND, BRD8, APLP2, SGO2, BAZ1A, SLCO2A1, PARP11, ALPK1, KIF2C, POLR2A, PFKP, FAM114A1, TOX, OMA1, TRPM3, NTAQ1, APOBEC3C, GPR35, ESPN, UQCR11, DPH1, SDK1, RPSA, COX6A1, SPOCK2, GLRX, WTAP, ZNF419, CRACD, SERPING1, ABCB9, SUSD5, TRIM8, SUN2, SFMBT2, CACNA1A, ST7, IFNA1, RGCC, F9, NASP, GKAP1, ENTR1, RFLNB, DAPK2, NELL2, SLC35E2B, SCIN, COL19A1, R3HDM1, ZNF496, C19orf53, CECR2, CCNC, AKT3, NDUFB7, SUCNR1, PC, DHCR7, CISH, NOL12, FDCSP, TMEM168, ZCCHC3, DUSP10, PLEKHB2, FLNA, TTC13, UFD1, RIMS3, CXXC5, BANF1, MLPH, PIK3IP1, LAT, REEP5, FBXL3, PCNT, STAP2, PLCG1, MRPS6, ECE2, CDC7, IRAK1BP1, MOAP1, ALKBH3, IRX1, ACYP1, KIF13B, P4HB, STK40, PCARE, JAKMIP1, SLC38A2, MTA2, SPATA17, MGST2, SPCS1, MED20, ASH1L, OSBP, FNTB, GTF3C5, TTN, PRKACA, DEFB4A, HPN, C1orf21, NKG7, PPP4R2, PPA1, UCK1, MICAL1, RPS27, TMEM154, SGMS2, TTF1, RRM1, NKX6-2, QSOX1, RASSF9, IFT140, MNT, ATPAF1, ATMIN, ADH1B, SLC12A7, INPP4B, TFAP4, RALGPS1, FKBP2, GRAMD4, DNAJA2, CAPZB, ADRA1A, ROM1, AVL9, LEO1, IFT74, INPP5A, USP10, DNASE1L3, SIX2, MCM3, TOP1MT, SLC27A5, SF3A1, ARIH2, ZNF276, DNAJA3, CCNB2, TEF, RESP18, HSPB7, PGK1, RNF38, OXSR1, COBL, CA2, NFATC2, NOP10, MYB, NDST2, TAP1, ROBO2, KIAA0319L, IKBKE, SKA3, TRMT2B, RPA2, EIF3D, PCDHB12, NFE2, TRABD, PTPRC, ARL4D, SLC2A5, KRT2, RBM4B, SNX12, ZNF707, MAP7, ETFB, CLIP1, ATP5MC2, ZDHHC20, GNB4, ST6GALNAC5, HEXA, SON, MEGF9, YWHAH, UTP25, MPEG1, BCAS1, NRSN1, DAPP1, BCAP31, ZNF394, COQ8A, CD14, RPL37A, IL6R, MYO5A, MICU2, MMP8, RIMKLA, ENPP4, HRH1, CASP6, USP2, GMIP, TPST1, CSF2, CHST15, CXCL11, FDPS, ABCD4, CEP63, IDI1, ZNF573, HOMER2, COL9A2, TMEM131L, ALS2CL, CA6, CD5, IL2RG, TPI1, ABCG1, TJP2, LEF1

Column: cir-22-0040_supplementary_tables_s1-s7_suppst1-7.xlsx-Supplementary_Table_S3-Unnamed_77
Caption: Click here for additional data file
Genes (501): OSBPL3, ENDOG, THYN1, IFI27, ZNF274, FRAT2, PIM1, GALNT9, CD53, TMEM126A, FANCL, ARL6, GOLGB1, HDLBP, IRF2BP2, RNF144B, RDX, ZNF652, TNFAIP2, PPEF2, ZSCAN26, COTL1, CD37, ETFBKMT, PTPA, TRAF3IP2, BRD3, RNF138, TIMM10B, PSMD8, GLCE, CELA1, SAYSD1, ADAM22, METTL24, HSPBAP1, TMC4, CIRBP, DENND6B, WDR89, DIABLO, STAT4, MEF2A, IL36G, TAS2R10, MPEG1, OMD, BAG4, USF2, TOR3A, MRPL3, RHOT2, SPRY1, COX18, PTGER2, RENBP, RTL8C, RGCC, SNORC, PYGL, REEP4, TBX21, NCBP1, ATXN7, NOP10, PLP2, NPY, LRRIQ4, GRHPR, NSDHL, ATP6V1B2, SQLE, ABCC3, ARHGAP18, FOXN3, RECQL, FXYD1, SNRNP35, ZMAT4, NFATC1, TOP2A, RIMS3, BCKDK, ATAD5, SFXN3, CDK20, PDCD10, IFITM1, PHB2, OSBPL5, RSRP1, ZFAND5, EIF4A3, PKDREJ, HPCAL1, PSMD12, INTS6L, DEDD, AZI2, MAPK10, NPFF, HLX, KLC3, TCF4, WIPI2, DIP2A, USP34, FANCB, MC3R, DPP4, NUMA1, SLC25A29, ANKH, SCAF11, SLC25A42, IL2, YPEL1, CLCF1, TEAD3, RPS8, OPTN, AURKB, PDCD4, HOXA10, AKR1A1, CYB561A3, PIK3C2G, LTB4R, IRS1, PMAIP1, STAU2, BRCA1, GRK2, BMPR1A, INPP5A, AP1B1, MYADM, UBLCP1, NAPSA, MAP4K3, DCLRE1A, BIN1, SNRPD1, RPL11, STX6, ONECUT3, BUD23, CENPF, STMN1, PITPNC1, OVGP1, AIPL1, SEPHS1, TMX4, TIMP3, TUBB, TMEM71, GBP6, GABRB3, AKAP9, YLPM1, CASP1, SETD6, CDK7, NPDC1, RAB11FIP4, CTSE, ATM, EML4, NUP214, NPEPL1, GCAT, SOCS3, CYP20A1, SLIRP, LMNB1, AREL1, PKP3, CDK6, IL33R, GBF1, ZFYVE16, SLC66A3, TMEM214, NUDT6, TNFSF10, CPOX, SPTSSA, ABCG2, EVI5, MAD2L1, PDGFA, CCR3, STARD13, SPPL3, LDHB, CTSW, DCUN1D4, STAT5A, ATP5ME, GCH1, TFRC, DNAJA2, TJP2, BAMBI, NEURL3, KIF2A, WNT11, RECK, PML, IL1R2, DCBLD2, MRPS30, MRTFB, RAMP1, RNPEPL1, IRF1, CAMKK2, C4BPB, PRCP, TPD52L2, PNPO, NIPAL1, SGMS1, FCER2, NEK2, BAALC, HOXB2, CFD, PLOD2, FLAD1, SH2D1A, AHNAK, LY6D, HBEGF, ALPK1, CYP2C19, TERF2IP, GSR, PGLYRP1, NDUFS1, NECTIN3, FYN, MIPOL1, ARID1A, PLSCR3, GTPBP3, CCND3, NDRG2, SP4, KRT71, PEBP1, NBEAL1, CHMP4B, ST6GAL1, EP400, CNPY3, SYTL2, ADPRM, TFCP2L1, UPK2, PCDHB3, PARP12, SYMPK, POLE2, LEAP2, TDRKH, COG5, ZBTB18, EBI3, VNN1, GRAP2, DPP9, FZD6, C9orf40, HSD17B11, CACNA1G, TYRP1, NFKBIE, PDXK, TES, TUBG1, MCOLN3, NDRG1, CXCL11, MELK, DDX11, NBEAL2, TVP23B, UBALD2, MMP28, PIGP, CRIP2, EHMT1, ACTL6A, MRPL18, EIF4G3, PPAT, PRKRA, KRTCAP2, SCN8A, HSP90B1, STMN2, MEIS3, MYO16, SPINK4, NUPR1, FCRL1, EFNA5, TNFRSF1A, CELSR1, RHOBTB1, GNG12, TSGA10, RPS4X, IFI6, VKORC1L1, ANTXR1, ATP5MJ, KDM5B, NRIP1, THEMIS2, CHIA, ACHE, RPL13, TERF1, AP1S2, GPR83, PROCR, PTK2B, TMEM115, ACO2, BAP1, PTPRK, TRDMT1, ZG16, GATA3, SLC12A7, SSBP2, PTMS, DTX3L, GHITM, NUTF2, LSM4, ASMT, CCR7, SLC5A12, MRPL33, GPX1, FASTKD1, SOD1, ITGB2, SURF4, HRH2, PEX2, ETHE1, TXN2, ARMCX3, FDX1, BTK, SMAD1, FBXL2, CKMT2, TENT5A, FIGNL1, IL18BP, EPB41L2, ARL2, TSPAN14, KRT27, NUDT2, GADD45A, ITK, SLC35A1, USP40, HIPK1, HMGB1, HSPA1B, MGAT4A, SLCO3A1, ENOX2, ZNF148, POLR2C, DBP, NCOA7, WSCD2, LCK, GBE1, KLC2, CTPS2, SCAF8, GHSR, CBX1, CFH, GTF2H2, ZSCAN22, ARL4C, FANCA, SNX14, ZNF280B, LRRC23, GJA5, TMEM42, MRPS33, GBP2, SKI, CD1D, TMEM38B, STK11, TAFA5, ANKMY2, SEC13, TPMT, RALY, ADAR, USP18, LMLN, ATP6V0E1, POP7, CAMK1, ACP3, CYP7B1, NUP37, LIX1L, AQP10, CHRNB3, NAA40, GAS2L3, SLC5A3, GALK1, FAM89B, ARG2, PPIH, RPL39, CD28, JCAD, INHBB, C1orf216, PDGFRB, ZNF92, KCNIP1, EXOSC5, PPP1R15A, FIRRM, WDR5, KLRK1, WFS1, TBC1D12, PLBD1, B3GNT3, TMOD4, DYM, RGS10, MED24, RAD54L, GLP2R, ANO9, EPN3, DSE, PHF23, CBR1, COX7C, RPL10, OSGIN1, SPRY4, TMEM168, OBP2B, AHCY, MORF4L1, CRIM1, LSM6, BLNK, TNPO1, ENPEP, TRAF4, CD84, GYG1, IMP4, TDRD7, CRYM, SCO2, UTP6, MRPL32, TMEM165, IGSF1, JADE2, CCDC7, ANLN, SGK1, TMTC1, NACC1, OXNAD1, ZCCHC18, UFSP2, RNF14, PLSCR1, CLK1, CTSC, GPX8, DDX47, ST14

Column: cir-22-0040_supplementary_tables_s1-s7_suppst1-7.xlsx-Supplementary_Table_S3-Unnamed_78
Caption: Click here for additional data file
Genes (504): ABCB6, ETV2, SLC44A2, PFKFB3, KLF11, ZC3H18, GHITM, ORMDL2, CCR9, SDHAF1, GYPC, GALNT2, RABGGTB, RFX2, TMEM52B, MAP3K20, SOX12, EFTUD2, CAVIN4, SLC25A10, ITK, CD72, IL16, MDN1, FICD, METTL1, GOLM1, FRMD4B, FAM221A, ZNF746, UBE4B, ABCG1, CD300LF, ACADM, PTPRF, PCM1, CALCA, DAG1, ALS2CL, ZNF337, RNF14, YPEL4, AP1G2, BCAS3, HLA-A, LASP1, TRPC3, MMGT1, NMU, GBGT1, DYRK1A, MICAL1, THBS1, DSCC1, B4GALT5, FGD3, KCNJ8, FBLN2, FCRL1, MTIF2, CELF4, MRPL43, BACE1, IMPACT, N4BP1, TMEM151B, RFX5, CHCHD1, HLA-DPA1, ARIH1, GNS, JUND, HEXB, GPR34, SESN1, RIPK4, TSPYL4, HOXC4, MACROD1, WHRN, MOS, POLR1H, NDRG1, ADGRG3, SNRPD1, MBNL3, ZNF750, PWP1, CTSC, TBC1D4, CYRIB, CD80, MYBBP1A, GFRA4, TRAF3IP2, THOC7, AMPD1, SOX13, GPR65, EIF2B5, ECPAS, SLC4A2, EYA1, CCR7, TRAPPC2, DCAF1, C22orf15, MRPL48, DENND6A, SKIL, PEX7, LRATD2, TMEM223, QRSL1, MAP4K4, RAD21, EPHB1, UBE2H, COMMD4, INPP5F, AOAH, UQCC3, MICALL1, CAPRIN1, IFT57, MUC15, FAR1, IFIT3, RPA2, CD40, GIMAP4, ATAD2, CANX, SRP9, GINS2, LRIG1, CIAO2B, GPRIN1, CD48, USP15, PITRM1, BCL2L2, ETS1, H2AZ1, ASRGL1, CYBB, CFAP90, CHMP1A, HPCAL1, TMEM71, AGTR1, SH3GL1, PLXNC1, FEM1A, SREBF1, ALS2, MPZL1, CCNT2, KHDC1L, INPP5B, MRPL2, UQCRQ, AURKAIP1, MLEC, ATF3, ZNF207, PRNP, PFDN5, FGFR2, RNASET2, APPL2, GALNT11, AMH, SUSD3, PAFAH1B3, TBKBP1, FGGY, PPP1R7, ZNF512B, BID, EIF2S3, FBXW10, ZFYVE19, CLEC14A, PPM1D, REC8, SCOC, F2R, CRTAP, PFKFB1, CD28, TBC1D12, GTSE1, KLHL7, CCNDBP1, SLC25A20, MINK1, BLMH, ZSCAN12, BATF, SLC52A2, BRD7, GPATCH4, NEK2, SUN2, UTF1, GDPD2, FASLG, PUS3, LCN2, TMED2, CACNA1S, KIF22, PIAS1, FAM153A, BANK1, RPS8, TM2D3, NUP88, FLYWCH1, HOXC11, CDR2, CISD1, GSTM1, TMEM164, GBF1, ENTPD4, OSBPL3, AGBL3, SLC36A1, TLR6, LTBP2, HIGD2A, HEXIM1, ST6GALNAC2, NAA50, NGEF, AHDC1, TSPOAP1, CHST10, TSPAN4, TMPRSS7, EMC6, RIMOC1, RNF38, STARD4, METAP1D, KRCC1, MLLT10, CPD, CNGA4, SOWAHC, C1orf162, IL1RAP, JARID2, MRTO4, MADCAM1, TIAM1, CTNNB1, COL2A1, CHM, CTDP1, E2F1, RNF125, GCSAM, FIRRM, HEMGN, CCNL1, PIGL, S100A8, NFIC, MFAP3, AGRN, ZNF830, TLN1, ADAMTS3, OTULINL, CPEB2, PARP1, CDCA7, LAMC1, TFEB, LY9, AKR7A2, CSRNP1, CLDND1, MAP4K1, MMP15, FCGR2B, DAAM1, SPOCD1, POC1A, CEBPB, ARHGAP24, ZRANB2, DPEP3, MIMS2, COL19A1, RABAC1, IL7R, PLEKHO1, RPL23, ZNF695, ZBTB37, AGO4, FGL2, METRNL, SELL, CYTH3, PRCC, CS, NT5C3B, PRPF38A, SVIL, RTN3, CDKN3, TDRD7, RSAD2, CCHCR1, AP2S1, GANAB, G0S2, LRRC36, LYPLA1, DPY30, RBM6, NEUROD1, TMEM273, LRTM2, PLOD3, CBX7, FABP5, ITGB2, EPHX1, RGS9, SLC51B, GPX1, CCDC93, CCNF, NID2, ARRB1, RIGI, MFGE8, NTNG2, BRCA1, RNF175, ZNF473, NOP58, DKK2, TGFBR3, MTLN, SPG7, CDK6, SAMD12, IARS1, COX10, ARHGAP19, JAM2, TTC13, PHF6, RPS3, KLF4, PRRT1, SEC13, B4GALT3, SLC30A1, ABHD14A, SPTBN4, OAS2, DMBT1, SEC14L1, MAGEH1, WAS, TBX21, DCAF13, AGPAT5, CD70, UBE2S, SLC35A2, COXFA4L3, S1PR5, UNK, EVI2B, TK1, FZD5, TPT1, RIN3, CD93, SYMPK, SACM1L, TNIP1, PPOX, FEN1, AFG3L2, CPSF4, XTBD1, EMB, TRAF5, DYM, MDFIC, BCL9, PLPPR1, LPXN, DIAPH2, TUT7, ZNF157, HK2, CYLC1, IL4R, LPAR1, F2RL1, SLK, AKR1A1, VPS33B, TRAPPC5, RFX7, SLC5A11, SLC48A1, USP10, RPL19, HIVEP1, CKAP5, TPI1, CXCL9, SYT9, PDX1, KATNB1, MX2, SRF, DNAJC6, RPF2, DAPK3, PRDX4, ASXL1, RECK, CX3CR1, ROM1, LSM3, ADCY6, VPS37B, HOMER1, SEPHS2, PCDHB3, CENPH, CADM1, EFNA3, TBL3, MAP2K6, NLRP9, RNF19B, HIVEP2, B4GALNT1, MARCKS, SKIC2, BIRC3, POMT2, BICRAL, ZNF318, IPCEF1, GZMB, MKRN2, PMP2, TBCB, GPD1L, TMEM191C, DUOX2, MPEG1, PLA2G6, HHEX, PTPN6, ATG13, ORC1, CARHSP1, EPDR1, TIMM8B, SLC1A4, EPAS1, ATP13A3, ZNF841, TNFRSF13C, GIMAP6, STIM2, NXPE2, ALYREF, APOBEC2, TAF5, KBTBD11, DEGS1, CEL, MAN2A2, DOCK5, IER5, MTFR1L, COQ2, SLAMF6, SF1, AIF1, THY1, INHBB, ARL4C, IGFLR1, SLC7A2, GEMIN8, RIPK3

Column: cir-22-0040_supplementary_tables_s1-s7_suppst1-7.xlsx-Supplementary_Table_S3-Unnamed_79
Caption: Click here for additional data file
Genes (506): PSME2, HGSNAT, PDCD1, SUMO2, ZNF511, RFNG, STAT1, RECK, ADAMDEC1, IL36G, SPATA6, RAB1A, RAE1, RAB11FIP2, TARBP1, CDC25A, KCNN4, PARP14, MIMS1, OPA1, ADGRG3, CD83, RIPOR2, TOP1, TRPV1, BLK, TMED3, MAU2, GBE1, VCAN, IRGC, TMEM154, CCR9, TMEM130, GRK5, CTNNAL1, DDRGK1, STOM, SLC25A15, DMAC1, IL2RB, UNC119B, DMRTA1, TMTC3, FAM91A1, FCER1G, TFPI, DHRS11, OGFR, FBXO10, C12orf75, POLR2I, RHOBTB3, TMEM45A, GNA11, ARAP1, SPATA31F1, POLE4, ODAD1, BTK, PIAS2, CD2, CLEC3B, CSPG5, SPATS1, SFRP1, HSF2, SLC18A3, PDE2A, TJP3, CAPG, SLC7A5, KIF13B, HINT2, PCMTD2, HDAC6, PET100, CSN2, ANKRD16, TSPYL2, KITLG, CCT2, GPR87, KANSL2, CELF1, C3orf70, TMEM140, RALB, RTP4, GUCA1A, CSNK1D, CAPZB, WARS2, ARHGAP5, AP3M1, ABCC5, GNPTG, KLRG1, RPP40, BDP1, TMEM185A, BST2, MYO1G, CELSR2, DNAJB4, ASAP1, GPR85, LAMP1, TBC1D16, LRIT1, EIF3C, BLVRB, TMEM68, PRMT3, RAMP1, MAP1LC3B, CLEC5A, APOBEC2, PLXDC1, CIRBP, TRIM27, ENTPD1, HPCA, ZNF414, SLC16A3, CREBBP, APAF1, EMC4, MYO1D, RAMP3, PLXND1, CHEK2, DUSP18, POLA1, CTBP2, GJB2, ZBTB7B, KDM6B, ATP5PF, SH2D3C, FBXO41, GALK1, C19orf38, FKBP10, CAMK1D, MKNK2, CD160, SLFN5, RIMS3, WWC1, RD3, USP28, CNIH4, FASTKD1, PHF20L1, SLC29A3, SIT1, TMED2, INTS6L, PTPN22, STAR, MTFMT, SBF2, RAVER1, PTCRA, CCKBR, NFKBIE, ARHGAP29, DBF4, FAM107B, ECM1, TCN2, FBXW4, ACAD9, DYSF, MYB, TMEM165, ABCE1, SEC11C, GZMA, SCAMP3, SPMIP10, SLC7A7, ODAM, CACNG4, PEX19, MARVELD1, PAFAH1B3, MYC, RARS1, LONRF3, DSPP, POLD2, NDUFB11, CDK2, TMED9, ITGAL, TMEM223, POLR3A, ABHD12, ZYG11B, SOCS7, LYPD5, RSL1D1, BSN, B3GALT4, ITPA, SLC12A2, HPSE, CUEDC1, CELF2, PLEKHO1, SOCS5, HJURP, TENT5A, ETV3, CSTPP1, SFXN2, EFS, PPP1CA, SOX3, IPO11, SESN2, SSBP2, TRIM31, KCNB1, ANGEL2, KIF11, RANBP1, ZBTB12, DUSP5, FKBP8, TIPE1, UCK2, GABARAPL1, UTP18, CNP, SMAD1, PHYH, LYRM7, TST, CD300A, ARHGAP18, SUGCT, HLA-DOB, ABCG1, CHML, ANXA1, PATJ, ULBP1, ACTR6, RASA4, TEDC1, PLCG1, SERPINB9, ATRNL1, DUSP4, XPNPEP1, METTL8, SLC5A2, BLMH, PRAG1, MAP3K5, RGS1, RPA2, ID3, ENTREP3, SRXN1, CNOT2, LGALS3, MT2A, LIPC, SPRR2A, DECR1, CA8, HSD17B8, TESC, CASP4, PLA2G4A, ZNF787, PLCB2, KIF4A, TYW5, CPLANE1, EIF2B2, HIBCH, CCN6, NEK6, OVGP1, ADSS2, STAT2, SPATA6L, IL18BP, ZNF335, ARID3B, CRHBP, TSR1, TXNDC16, TRA2A, SH2D1B, ENPP3, GREM1, PTGER3, TP53I13, LY86, NABP1, GART, PLIN2, TRAF3, MATN1, NAGPA, ACOT8, MFSD8, CTNNA1, IL10RB, ICA1, TG, LRFN3, GOT1, STC1, ALDOC, ERI3, AURKA, TNFRSF18, HLA-DOA, STIM1, NIBAN3, TRNAU1AP, FBXW7, PPIL2, CD200, CFAP300, HAUS5, ZFP30, TIAM1, TAPBPL, PRKCA, ROBO2, PRELID1, MAP2K6, AP2M1, EYA1, TLR1, UGP2, GTF3C6, DOCK2, COQ2, APOBEC3D, FADS1, RPH3AL, PSMA4, CAB39L, PFKFB4, UBE2S, GSTM3, HSPA4, ASCC3, SGTA, RXFP1, TLE3, TMC5, S100A4, UFSP2, TPCN1, SYDE2, MYL10, SLC39A14, MYNN, DAP, BAG2, IRF6, SELENOP, WDR11, USP18, DDX5, HHEX, TNFRSF17, GALR3, PRKCH, SLC16A1, IDUA, TRAPPC6A, BTBD19, HMBS, TAPBP, KDM4C, LY96, CSNK2A2, ALDH3A2, MCM7, TFDP2, KRTCAP2, SWAP70, FPGT, SFMBT1, KLRD1, CCDC18, SLITRK3, MYBPH, TECTB, TRA, BRCA1, TNNI1, BCL6, ZSWIM1, NREP, GMFB, KLK8, IL1B, TCOF1, SHPRH, CCDC40, TNFSF9, RASL12, STMN1, SUSD3, SSU72, URB2, NDUFB5, NKD2, SUN2, ALG2, CTSB, PTPRM, CAPN2, NOCT, HAL, GABARAPL2, PRICKLE1, EFR3A, MAPKAPK2, SLC25A25, CGGBP1, TTYH1, SURF2, NRP1, WDR59, ITM2A, LPCAT4, NFATC1, PEF1, KLHDC3, IDS, UBE2H, AFF3, TBC1D1, TRIM5, APBB1, CRTAP, TMEM213, SEBOX, HS1BP3, MTERF2, MRTFB, FOXJ2, ZBTB39, CRABP2, ZW10, RNASEH2B, RAD51, CFB, MTHFSD, SAMHD1, XAF1, ALAS1, SRCAP, LGALS1, GTF2H3, GABPA, GFPT2, AQP9, ARMC5, SPATS2L, ARID5A, CST7, DNM1, BBS9, TRAFD1, ARRB1, SLC39A2, PRELID3B, SNAPC1, NDST1, INTS7, PYCR1, TTF1, CHD5, KCNJ8, SERPING1, SUCO, FUT4, CARHSP1, PRXL2A, MGST1, FCRLB, SIDT1, FSAF1, EFHD2, OSBPL8, MGST3, PHF5A, RCN3, MMP10, AXL, GCM2, GNMT
